Gene lists read by software from the paper's tables and supplementary files (Rummagene). Names were converted to human gene symbols, whatever the organism studied; row order is not kept.

Genes (31): KRT10, KRT13, KRT18, KRT2, KRT23, KRT25, KRT26, KRT27, KRT28, KRT33A, KRT6A, KRT6C, KRT7, KRT77, KRT8, KRT85, KRT9, KRTAP1-3, KRTAP10-12, KRTAP11-1, KRTAP17-1, KRTAP4-11, KRTAP4-7, KRTAP5-11, KRTAP5-5, KRTAP5-6, KRTAP5-8, KRTAP8-1, KRTAP9-3, KRTAP9-4, KRTCAP3
Column: BJD-179-662-s002.docx-0-Gene_Symbol
Caption: expressed keratins in inherited CYLD defective tumours from a cohort of 32 tumours (Table **S1**)  Table S1 Differentially expressed cytokeratins and keratin related proteins seen in a dataset of 32 CYLD defective tumours compared with perilesional normal skin  Click here for additional data file

Paper: PMC6175122
